Paper: PMC8758943
Gene lists read by software from the paper's tables and supplementary files (Rummagene). Names were converted to human gene symbols, whatever the organism studied; row order is not kept.

Column: mmc2.xlsx-Downregulated-Mapped_ID
Caption: sets for nSMAR-specific genes (Figure 2E). For detailed information refer to Figure S2 and **Table S1**  Table S1. Downregulated and upregulated genes upon delivery of pSMAR and nSMAR vectors
Genes (88): GLIPR2 EFR3A TXNRD2 MAMDC2 FLNC KLHL27 TSPAN18 TMEM63A SERPINB9 FGF2 PCDH18 ANKRD44 BLOC1S6 SOX21 CATSPER2 SOX3 TDRD1 EPB41L4B CES2 STC1 KCNMB1 TNFAIP6 ZNF626 ZMAT4 LEFTY1 COL6A3 ANXA3 ACTG2 HES4 FGFR3 EID2B CALD1 QRFPR GADD45G PRICKLE1 GARIN1B ABHD12B LCP1 ACTA1 TFPI TAGLN PTH2 IRX2 NEBL TPM1 NEDD9 CLC COLEC12 SDC2 ANXA1 TEK TNNI3K EDN1 MAT2A ACOX2 IGFBP5 GPC4 TRIM13 NPTX1 RBM3 FILIP1 DPPA5 ZNF14 CREB1 MMP23B PPM1J MYL9 TXNIP BCHE KLHL28 CEACAM1 ACTC1 LEFTY2 SMAD6 KCNK12 LHX4 GRPR PDGFRB SLC35E1 PCSK9 DDX51 PSPC1 INSM1 AASS RDM1 DHRS3 SYTL2 COBL

Column: mmc2.xlsx-Upregulated-Gene_ID
Caption: sets for nSMAR-specific genes (Figure 2E). For detailed information refer to Figure S2 and **Table S1**  Table S1. Downregulated and upregulated genes upon delivery of pSMAR and nSMAR vectors
Genes (24): DDX25 NQO1 C2CD4B ARC GJA4 FOS CALCA SHISA3 TMT1A ATF5 DUSP6 MT1E MT1H MT1G SHISA2 MT1M HAS3 ABCA1 HMOX1 EGR1 MT2A DUSP5 SUDS3 HMX2
